Gene lists read by software from the paper's tables and supplementary files (Rummagene). Names were converted to human gene symbols, whatever the organism studied; row order is not kept.

Genes (14): PCNA RBBP8 BARD1 MCM6 RAD51 BRCA1 RAD54L XRCC2 RFC4 MCM7 POLD3 BRCA2 BRIP1 MCM4
Column: fphar-13-829759.nxml--Gene
Caption: calculated by the 2−ΔΔCt method. The primers used in this study are shown in **Table 1**  The primer sequences of DNA replication and HR genes used for qRT-PCRMCM4MCM6MCM7POLD3RFC4PCNABRCA1BRCA2RAD51RAD54LBRIP1BARD1XRCC2RBBP8

Paper: PMC9262324
